Paper: PMC7798100
Source: Rummagene, which extracts columns of genes from supplementary tables. Genes are given as human symbols even where the study used another organism, and not in the table's order.

Column: ol-21-02-12405.nxml--A_Upregulated
Caption: 21 downregulated lncRNAs, and the related logFC, P-values and FDR values are listed in **Table III**  Top 21 upregulated and 21 downregulated differentially expressed mRNAs in rectosigmoid junction cancer samplesNameTGFBINFE2L3ETV4NEBLCDH3GRAMD1AKAT2AFUT1GTF2IRD1CARD14DKC1SOX9CBX8ENC1SLC6A6VEGFAKRT80XPO5NOP2SALL4STPG4B, DownregulatedCLEC3BBEST4GCNT2LYVE1FAM107ALIFRABCG2ABCA8GLDNGNG7PKIBMT1MRNF152SCN9AC2orf88ALPISULT1A2SFRP1TNXBADH1BAQP8
Genes (42): GRAMD1A, CDH3, NEBL, SLC6A6, SFRP1, GLDN, AQP8, NFE2L3, KRT80, KAT2A, XPO5, STPG4, SCN9A, ETV4, LYVE1, GTF2IRD1, LIFR, TGFBI, ABCG2, RNF152, SALL4, MT1M, ALPI, CLEC3B, GNG7, SOX9, PKIB, AKAP19, CARD14, ENC1, BEST4, TNXB, GCNT2, VEGFA, DKC1, ADH1B, CBX8, SULT1A2, FUT1, NOP2, FAM107A, ABCA8

Column: Supplementary_Data2.xlsx-通路DEmRNA-Unnamed_2
Caption: IV. Only one cancer-associated pathway, ‘Proteoglycans in cancer’, was identified, which contained 43 genes (**Table SII**)  Supporting Data
Genes (43): MET, CCND1, PRKCB, SHH, MYC, PLCG2, ANK3, TWIST2, PLCE1, PLAU, HPSE, PIK3CD, ITGB3, FLNC, TIAM1, VEGFA, ITPR1, CAV1, WNT2B, FGFR1, SLC9A1, CAMK2D, TFAP4, HCLS1, FZD4, VAV1, PRKACB, ANK2, GAB1, DCN, AKT3, FLNA, WNT3, WNT9A, FGF2, PDCD4, PPP1R12B, CD44, PLCG1, CDKN1A, WNT2, FAS, COL1A1

Column: Supplementary_Data4.xlsx-Sheet1-Table_SIV_Overall_survival_of_all_DE_long_non-coding_RNAs_DEmiRNAs_and_DEmRNAs_in_rectosigmoid_junction_cancer
Caption: prognosis (Fig. 5). The OS data for DElncRNAs, DEmiRNAs and DEmRNAs are presented in **Table SIV**  Supporting Data
Genes (2223): ZNF471, SEMA5B, PC, EPHA3, RNFT2, SLC36A1, HLF, RECQL4, NEDD4L, SPTBN5, CD7, PPA1, TCN1, PAPSS2, DGAT2, SORBS2, ADGRV1, RRS1, RHOU, NFE2L3, MADCAM1, RNF43, KLHDC8B, PPP1R36, PDE4D, LMO3, CYP27B1, HPGD, FCMR, ZFP69B, SLC4A4, LY96, PLCD3, MPZ, CNTN4, MRGBP, FMO4, MBNL3, MT2A, ZBTB47, MGAT4A, VCL, EGLN3, CAVIN2, UBE3D, GDPD3, CD38, CPA3, ST6GAL2, SLC35H1, TLCD4, COL7A1, SLC13A2, EFEMP1, GARIN5A, NR1D1, CFP, NDN, TUBB2A, RNF32, BTNL3, XKRX, TPX2, PITPNM3, ZBTB7C, GCSAM, MASP1, CFH, PCDHGB7, OVGP1, ADCY3, EVA1A, ADAM28, SHISA3, DNAAF9, CCDC88A, CHP1, GINS1, EYA2, HSPA2, MAOB, ATP8B1, ATAT1, DDR2, ECSCR, PJA2, SPTBN2, FKBP10, CHL1, MIER1, STK17B, BOP1, AHNAK, SH3BGRL, JAG2, TMEM47, ECT2, DNAI4, TNFRSF13C, CP, IRF4, SLC9A9, ACVRL1, TNS2, MYO1A, FUCA1, LAMA1, SPMIP4, TPSB2, CDC25B, PTGIS, ATIC, ANLN, BGN, SERPINH1, R3HDML, C2, ALDH1A1, GAS1, SSPN, MMP28, HEPACAM2, NOC4L, PRELID3A, CAND2, CELSR1, WDR75, FAAH2, OXCT1, MAGI2, SLC41A2, STC2, TRPC6, DIP2C, PBX4, CBX6, TMEM161A, CD48, MT1X, PPM1H, TMEM63A, CAVIN1, FLNA, SLCO1B3, TP53RK, ONECUT2, SCARA5, HYCC2, ZNF43, HECTD2, MEI1, SLC26A2, HENMT1, ETS2, CDH3, MEF2C, MTM1, TIPE3, NUDCD1, CIDEC, AIRIM, HSD17B11, ARHGEF26, PGM5, CPEB3, ID2, TEAD4, BACE2, SMPD3, FER1L6, PLEKHG4, SCNN1B, MT-ND6, LAS1L, ZNF692, MDFIC, NOL6, DDX31, IL11, MTBP, PCSK9, VARS1, ADAMTS8, ZNF518B, SUGCT, ROR2, B3GNT6, SCUBE1, GTF2IRD1, LRRC19, TRANK1, AHRR, CD79A, SLC30A4, AQP11, NDNF, TSPAN18, MGP, LARGE1, GAS7, LYNX1, MAN1C1, GNAI1, TMEM220, PKIA, MET, PMAIP1, GTPBP3, DNTTIP1, NIPAL1, ZDHHC9, PADI2, ARHGEF19, NOP16, CHRNA3, RIMKLB, LPAR1, RTL10, LTB, ATP6V1E2, ATOSA, PITX2, DDN, GPA33, HSPA1B, BANK1, ARRB1, CHTF18, TCEAL3, AKAP7, OGT, TNFSF13, SFXN3, LRRC31, SOX9, ECI2, LRRC36, FMO5, KRT23, FXYD5, SYP, GPT2, ABCA8, TNFSF10, SLC37A2, SPARCL1, TTC28, ANKRD40CL, STX12, MATN2, IRAG2, CMTM8, PCDH19, TWNK, MARCKS, NUFIP1, CLDN1, BST1, CPXM1, TONSL, ACADS, FGL2, SORBS1, RBBP8NL, ARHGEF25, IQANK1, PERP, MPDZ, PLCD1, TFR2, NEO1, LIMS2, CIMIP2C, MYL6, STK31, KIF5C, SCARA3, PLA2G10, IQGAP2, ARHGAP30, APPL2, TLCD1, FEM1C, SAMD10, UGT1A10, ANK2, ROR1, RPS6KL1, FAM149A, FUT1, AFMID, C11orf86, TUBAL3, GNG11, CPSF1, TBC1D9, TPM1, TPSG1, MT1M, LAX1, CPNE8, IL10RA, CCDC150, PLCG1, C2orf72, NCKAP1L, GNL3, EMP1, KCNMB1, SLC7A1, CDKN2B, CCR2, NIBAN1, HNRNPA1L3, EDIL3, COL1A1, PAFAH1B3, ZNF233, TMPRSS2, CSRP1, WDFY4, SP6, LGALS9B, TSHZ1, RCL1, CCR7, UCKL1, FEZ2, CNRIP1, CCDC152, RPUSD1, BOC, SOCS6, PIP5K1B, NKX2-3, ZNF677, ZNF697, ADGRD1, GSTM3, P2RY13, FBF1, F2RL1, STPG4, TBC1D16, LSP1, CHPF, ZEB1, CHI3L1, MS4A6A, CTU2, CYYR1, FAM171B, SGSM1, SHE, ARMCX1, NEGR1, LGALS3, CIBAR1, PPAT, TP53INP1, C18orf32, GRB7, SNAI1, COL4A5, BBC3, GPRASP1, TNXB, SPNS2, PALD1, CCL20, PRX, CCND1, TRPC1, GRAMD2B, SMIM14, ATAD2, ADAM23, TESMIN, RAI2, APBB1, CXCL8, SLC16A7, PRKCB, ABCC1, MFN2, BRCA2, LMO2, PAQR8, TBX6, GSTM5, MPEG1, MB, POLR1B, SSBP2, POLR1C, AZGP1, IFIT1, GZMA, PRADC1, MYLK, MAPK6, MYC, CHGA, ACTR3B, PLAU, CBX8, ADA2, CES3, NACAD, CASZ1, CDK5RAP1, NEXN, BRICD5, SRI, ATP2A3, SMCHD1, NAT2, TMEM236, MACIR, CTSE, TCF7, PRDX6, MRPL17, CST1, CDKL1, ITPRID2, MDFI, SNCG, ASPHD1, NTN1, MYO1C, TCFL5, GSKIP, GYPC, EFNA5, ZZEF1, KLK1, PRDM8, MROH6, ITGA7, ZBTB7B, FOXP4, LSM7, SRMS, LRRC61, CD44, FAM161B, CMBL, ACHE, GPR157, JPH2, CPT2, NIT2, STYK1, FLNC, CLU, ZSWIM4, HAPLN1, SLAMF1, SMPD1, COL14A1, INAFM2, VAMP2, SLC52A2, PPP1R35, SLC22A11, APBB1IP, S100P, AIF1L, CEP72, SMTN, RAB27B, CCNB1IP1, FBXL6, SOBP, FRRS1, TLCD2, NXPE1, NAP1L5, CD180, SYTL2, ARRDC4, PPARGC1A, FAXC, OLFM1, RASSF2, TPM2, SETBP1, NXPH3, CDC14A, LIX1L, PTPRH, FOXO1, ACTR5, KBTBD11, RHEBL1, ALG3, MAB21L2, CFAP92, KLRB1, RPP40, PCP4, IQCN, SLC5A6, TESK2, CNNM4, LRP8, GNG2, CAP2, JCAD, PPP1R16B, MEIS1, GDF15, CAV1, RCAN2, P3H1, CFB, BFSP1, ZNF696, PLXNA1, GPR35, POU2F2, ORC6, SLC35A1, LRRC1, PTK2B, SEC14L2, MPPE1, MELK, CKMT1A, PODXL2, WDR90, SI, TFPI, CASP5, GPM6B, CSF2RB, AOC1, MCM7, BNC2, ZNF514, RNF125, POPDC2, CYSLTR1, LEPR, ABCG2, AGAP6, PSD, ATG9B, SLC16A9, CCL28, MCTS2, KIF20A, EBPL, HIF3A, WAS, EMCN, HSP90AB1, ENDOD1, DZIP1, ZBTB12, SCML1, KIF1C, CDIP1, SECTM1, TRAK2, HMGB3, CD36, GAS2, MTMR10, SSTR1, PTK7, MYADML2, TAMM41, ASIC1, PRRT1, UBE2S, DSCC1, BIN2, NXPE2, TAGLN, CDKN1A, LRRC75A, QSOX2, GPX3, FGF7, PLPP2, NEBL, CXCL13, SULT2B1, ENC1, HTR1D, RETSAT, FOXA2, GPAT3, FKBP5, GALNT6, RNASE1, ATP8A1, RPS2, ITPKA, NCAM1, CEACAM7, JAM3, PKMYT1, TTLL4, A1CF, TRIB3, PRKAR2B, ARHGAP24, ZEB2, FERMT2, ARHGAP28, GLTP, ST6GALNAC3, CDK5, PLEKHS1, TFCP2L1, EVI2A, TLE4, COL4A4, SPATA33, SELENBP1, ETV4, CDK4, RAB15, FABP1, CWH43, NANP, CFAP263, TSPAN2, HCST, CHST5, SH2D2A, TSEN2, FLVCR1, TRIP13, LDOC1, TSPAN1, CHGB, SLCO4A1, ZC3HAV1L, EPHX2, KLF8, FRAS1, PUM3, BCAR3, CD52, TLX1, ARHGAP15, FLVCR2, DNAJB4, MOB3B, SYNE3, TMEM74B, GRIN2D, PNLIPRP2, C15orf62, CPNE1, FHIP1A, GFRA1, GPD1L, KRABD3, C1orf21, FAM53A, JADE3, PDE1C, FRMD1, SLC2A13, MFAP5, TSNARE1, SAMD9, RELL2, RAD54B, DHDDS, TMEM82, PAICS, ADAMTSL1, SLC29A4, PDLIM2, ETV7, TAF1A, SACK1H, RAE1, THEM6, MS4A12, DDX56, AEN, VSTM4, CXCL2, PSMA7, TCF21, ACACB, TWIST2, PDGFD, IRAK1, SLAMF7, FOXS1, AQP8, SPEG, PSD3, SPON1, SULT1A1, JCHAIN, PLIN4, KCNIP4, TTLL6, GALNT15, FBXO32, INHBA, HSD11B2, CELSR3, SULT1A2, PEG10, TMEM72, FGFR4, CGRRF1, MEX3A, FXYD6, MMP11, LTB4R, FFAR4, SLC12A2, VGLL3, LGALS2, FOXF1, C3orf18, TIGD1, JPH1, BDKRB2, NKD2, IKZF1, ARHGAP10, MTMR9, COL28A1, SH3BGR, P2RX1, CCDC68, RETNLB, CLBA1, ATXN7L2, PTPRC, TCEAL7, KLF4, AMPD2, CLDN23, MRGPRF, SLC23A1, NGFR, FGFR2, CA4, TCF7L1, XPOT, MEOX1, TNS4, KRT80, WDR74, DCAF13, ACADM, EPHB6, CXCL12, PCSK5, FCGR2B, DDX60, HGH1, TSPAN11, PRNP, ARMC10, GRHL1, SLC7A11, PLPP7, ZNF316, PGM1, PLCG2, ADCY5, MOGAT2, CCL15, P2RY2, PALLD, IPO4, GINM1, GABARAP, DACT3, NUF2, TMEM41A, DPYD, FOSL1, NDRG2, SS18L1, DNAH2, ARHGAP39, AIF1, GNPDA1, RGL1, SLC1A1, KCNN3, LIPG, CFD, C5orf34, STEAP4, SIDT1, SLC2A5, COMT, EPHA4, ADH6, ASAP3, MTG2, IL1A, MS4A8, NTN4, NR3C1, FNIP2, SCIMP, VWA2, PRKACB, TMTC1, CBFA2T3, SCP2, CYBRD1, BBLN, MYH15, SLC26A3, CDC50B, LITAF, PLAAT4, GAB1, PLPP3, PODNL1, BMX, RCAN1, PDE3A, DPF3, SVIL, ZSCAN18, KIF13B, PCED1A, OGFR, SRPX, ADAMTS6, GATD1, INPP5D, DNAJB5, CDCA4, TMTC4, PAG1, PMEPA1, SGCD, MAP1B, SLC2A4, SEMA4G, SALL2, CKMT1B, SPOCK2, NPTN, ANKRD33B, ABI3BP, EDNRB, CCN4, AMER1, FNBP1, GSTM4, SAMD4A, CHRDL1, F13A1, SLC25A20, MYOM1, GPC6, LZTS3, DMXL1, GNAO1, CXCL3, RPGRIP1L, FAM124A, CBX7, GGT6, ANKS6, PIK3CD, CLIC6, NRXN2, F8, CAMK2D, ITM2C, CARD14, XPNPEP3, MAP1A, HBB, NT5DC2, MFAP4, STX16, PABPC1, MS4A4A, DST, ITGA8, C1QTNF12, CLMP, HSPB8, SYNM, TOM1L2, NBPF1, NUP62CL, BAG2, CALD1, ABCB6, IFITM3, HLA-DOA, GLOD5, P2RY1, C2CD4A, SIGLEC1, NOB1, TRPM6, SCLY, METTL26, CA2, NAAA, SLC35G1, NKRF, RBL1, PRKG1, DDIT4, ST8SIA4, IGFL4, RFC3, CPEB4, EXO1, SLC7A6, IRAK2, DAPK1, GIMAP7, PLCD4, PANK3, PIK3CG, ZYG11B, ZNF783, STRIP2, PLAC8, PPARGC1B, SUCLG2, RPP25, ABHD3, IRAG1, ST3GAL4, PDX1, MMRN1, CDC45, ZNF251, GAREM2, CLCA1, KCNH8, NOX4, RNF11, RPS21, RASGRP2, SPOCD1, PI15, FGFRL1, CCNG2, TMEM200B, ANKRD44, ABCA3, TDP2, KATNAL1, CNNM2, RHOF, CA1, KCNJ14, AKR1B10, PLSCR4, SPATA25, MST1, FAM114A1, ARHGAP42, UBE2C, SPINK5, ITIH5, OXTR, HELZ2, PACSIN2, STON1, THSD7A, SYNPO2, GALNT1, SYT7, LRRK2, SELENOP, SLC9A2, DIAPH3, P3H2, SLC51B, LRP11, TMEM238L, RILP, DSN1, NR2C2AP, VAV1, PRR19, WDR62, CES2, MEP1A, MIDEAS, ELAC1, FASN, PDCD4, TSPAN7, MCM2, HSPH1, VAPA, PRICKLE2, APMAP, SLC22A5, CFL2, SLC22A17, HDAC9, TMEM97, PLOD3, PRSS22, SLC22A3, WNT9A, TRAP1, CD22, NPTXR, RHBDL2, PPP2R3A, PTGER3, BRAT1, APOBEC3B, MARCHF9, TRMT1, SPPL2A, FAM107A, TMEM37, VDR, ANK3, PHLPP2, LIPH, ADH1B, PABPC1L, PLXNA3, GPER1, KRT20, SGCB, BCL2L2, RARRES2, GDPD5, PPP1R3C, PCDH7, TMT1A, DUSP2, PDZRN3, VSTM5, NPFFR1, PDE2A, EPHB4, RAB3A, SEMA6A, KRT7, XRCC2, FGFR1, PDE1A, DISP2, ATP2B1, CLIC4, CD37, ARID3A, COXFA4L3, ARFGAP1, CLCN2, HACD1, TCP11L1, ANKRD12, RAB3B, TGIF1, POLR1D, SIPA1L2, VLDLR, ACAT1, NCOA4, CDHR5, FCAMR, GDPD2, IL16, ARRDC1, SAPCD2, FAM13B, HGD, PACC1, RMDN2, MTERF3, GALNT17, AJUBA, RGS5, FRMD3, FGD4, ATP5F1A, RSAD2, PXMP2, VPS35L, POPDC1, BTBD16, NCF1, SPTLC3, COL27A1, IL23A, PYCR3, KCNAB1, FBLN2, DDX11, ADAMTSL4, RCN1, NRG1, AKAP12, KLF9, DTNB, NIFK, SYNPO, ADRM1, SLC46A3, DHRS9, NAT1, ZNG1F, HOMER1, P2RY14, SLIT3, STARD9, KAT2B, ITGAL, PDK4, NME1, SNTB1, CPED1, LY6G6D, IMMP2L, CCDC86, FAXDC2, CPNE7, ANKRD65, MPC1, PCSK6, PARD6G, HAGHL, FOXP2, SLC22A23, PKIB, CPM, HRCT1, TGFBI, ARL14, RNASEL, BCAS1, EPHA1, JAM2, IGLL5, APOBR, DMD, DCLK1, GPX2, AGL, GCNT2, CMKLR1, TICRR, NEURL1, LIFR, AGAP3, SMOX, MCM10, SYT11, FAM107B, CBX2, RIPOR2, PPP1R13L, RHPN1, HKDC1, CRACD, RGS2, PBX1, NBEAL1, FABP2, ZMYND19, MAOA, CEMIP, TESC, BMAL2, SLC60A1, CLIP3, WSCD1, RTN1, KLK6, ADH1C, GNG7, TMPRSS3, C3orf70, CNN1, VSIG4, BIRC3, RAB5IF, TP53INP2, FSIP2, TENT5A, PBLD, GALK1, VSIR, PLCL1, SLC3A2, ABCA5, AOC3, CDHR2, VIP, ELOVL6, MAPK10, AXIN2, RAB37, PKP1, CDCA7, TPSAB1, ADAT2, LHFPL2, NBEAL2, KCNMA1, CCNL2, ASCL2, HMCN2, PTP4A1, HIGD1A, OSBPL3, LIMA1, DES, IL11RA, NPR1, MRC1, FHL1, SYNGR1, ANXA3, WDR7, DBNDD1, GIMAP1, E2F1, CYRIA, MYBL2, NR3C2, CRYBG3, GPT, PPRC1, HK2, NOP2, POLM, KLF2, RASSF6, STMN2, SLMAP, GLI3, TIAM1, MMP10, EIF3B, CDCA3, FGF13, AOX1, GIMAP8, EBF1, LOXL4, PBX3, REEP3, DTNA, TUBA1A, SEPTIN6, CLEC10A, ZFPM2, RAP1A, LYPD8, HSD17B6, GPR34, KHDC4, SCARB1, MPP2, FAM8A1, CBX4, CCDC78, HACD4, DUSP14, ZNF786, VPS4B, GLDN, SLC8A1, S100B, ACKR1, SASH3, PHLDA1, CD209, DIXDC1, HM13, DKC1, RNF183, PGCKA1, EPOP, ALKAL1, SLC7A2, TUB, ADGRL3, MFSD12, SIM2, NECTIN3, ICAM3, MYCT1, CEP85L, GIMAP4, ERLN, CD163L1, DHRS11, CHAF1B, CYS1, IER5L, PRDX4, SMPDL3A, ENTPD8, CHCHD6, ABLIM3, GNAL, RAB27A, RBPMS2, HSPB6, CEP250, APLP1, CTHRC1, ZNF772, LDHD, ENTPD5, MYL9, ZNF568, SYNJ2BP, PILRB, KLHL6, LRRC66, EIF2S2, RTL5, PERM1, NBEA, TUBB6, MMP7, ITGB3, PCK1, GABRD, HMGA1, ZNF354C, IFRD2, PDE4C, E2F5, NELFCD, RNASEH2A, FOXF2, PAQR4, EAF2, SSC5D, ZNF154, MDGA1, NFASC, PPP1R12B, STS, NR5A2, KIAA1549, GCNT3, CAPN5, MBNL1, ANKZF1, ENTREP2, ACVR1C, FGF18, TEF, HOXD13, EPB41L3, EGFL6, CD79B, FILIP1, IL1R2, CPNE5, ANKRD13B, GABRE, ENPP2, PTPN21, MITF, PAQR5, BLACAT1, SLIT2, B3GNT8, COLEC12, HERC3, WDR4, LGALS4, HHEX, LARGE2, AKAP6, TLR3, PDE5A, NLGN3, PRAC2, MTARC2, SCG2, HVCN1, SMARCA1, RBMS3, CHAC1, SHISA2, CLMN, FASTKD4, BCL2, ZSWIM6, GPRIN2, RCSD1, NAALADL1, C16orf54, GREM2, EIF4EBP1, GRAMD1A, SYNE1, RGS10, EPHB3, RERG, BDKRB1, KCNK10, PAMR1, PTGFR, MT1H, USPL1, CACNB2, ACAN, STC1, RIOK3, HJURP, IGSF9B, RBP5, LTBP4, TAF1D, TEDC2, RASSF8, OSBPL1A, NAT10, PDGFRA, FAM227A, ANPEP, CD27, MACC1, GSTP1, LEF1, KCTD12, SNX24, DDIAS, SMIM5, UGT2B7, TMIGD3, PTN, SLC28A2, TFAP4, CARMIL3, SLC25A4, EXOSC5, VSIG2, TNFRSF11A, FAM13C, BEX4, BHLHE41, ITLN1, ATL1, MFAP2, TKT, FGF2, SCN4B, CCNE1, SCUBE2, CITED2, TMOD2, TG, P2RX4, FTSJ1, TMCC3, FAT4, POU5F1B, GTF3A, CA12, SLCO2A1, PCSK7, SLC6A6, PPP2CB, ZNF575, ZP3, PLPP1, CBFB, ANO9, RPL36A, ATP6V1C2, SAXO5, TBC1D1, MARCHF8, MLXIPL, STBD1, PDCD2L, STIM1, SQLE, ARHGEF6, DYNLT2, ZNF415, AKAP19, SLC25A23, MCOLN2, ATP6V1F, ZNF280C, SLC7A5, SRCIN1, EPHA10, PRDM6, FOLR2, DMPK, KANK2, AKAP5, ADAMTSL3, BEST2, TBX10, COL10A1, NFATC1, NOTUM, AHCY, EPB41L4A, ASGR1, S100A11, TGFBR3, PLN, TLR7, SOX4, TMEM171, SLC9A1, DPEP2, DOCK2, ARHGAP25, PDLIM3, CACNA1D, COMP, FABP6, SFRP1, LTK, ATP1A3, MXI1, KCTD9, RECK, PLAGL2, EPM2A, ZNF74, KAT2A, HCLS1, GPR37L1, APOBEC1, NKD1, ZNF467, CHP2, EXOSC2, MFSD6L, TPD52L2, ROBO3, POLD2, CD96, MT1G, ZNF132, DAAM2, FZD4, SKA3, ADGRG1, SQOR, HMOX1, MAGI3, CHST6, CDH23, AGR3, TROAP, RRP12, TSSK6, AHNAK2, VILL, PPP2R3B, AMOTL1, ZMIZ2, UGP2, MC1R, STAB1, KLHL13, CCNO, L1CAM, KCND3, PSAT1, OTUB2, WDR97, SRPX2, FANCB, SORD, APOBEC3C, POLG2, EVI2B, RPS6KA5, NAA10, CD177, PRSS33, ANGPT1, DCN, KITLG, CLDN5, PTGS1, SLC17A4, CPEB2, PRR36, COL11A1, KLHL31, FAM162A, GLIPR2, ISX, SLC44A4, EPB41L4B, CD69, AKT3, BCL10, LGR4, ENTR1, ZFYVE28, SDCBP2, CD247, SMPDL3B, PYGO1, SND1, PNO1, THBS4, KRT17, HCFC2, RDH5, EPHX4, WDR77, NXPE3, CCT6A, PABPC3, PSPH, SHH, DSC2, HHIP, CASP7, S1PR1, DNAH17, HSPB7, DACH1, TRHDE, LYVE1, CSE1L, RNF144A, STRA6, RUNX1, GPR4, RBM28, MALL, CDA, STOM, CACNA1H, GRHL3, ADTRP, LMOD1, NNAT, UST, ZC3H8, C1QTNF3, COX7A1, SGK2, POP1, UGT2A3, PLEKHO1, ECE2, BEST4, MPND, PINK1, PRR7, EMP3, LIME1, MAP6, SPINDOC, DOCK6, DCLK2, TMEM45B, ASNS, LRRC4B, SPNS3, E2F7, CACNA2D1, DPT, SGMS2, TENT5C, PALMD, ATP2B4, GOLGA7B, GABRA2, SIGMAR1, CPQ, BICDL1, DTX2, SERINC1, CCDC69, ZNF182, MAPK15, SLC49A4, UNC5C, BMP2, DDX27, CLCA4, RET, SALL4, CTSS, SERPINE1, ZNF304, TACR2, NXPE4, TRIM40, PUS7, NEK5, GNAQ, MAP4K1, RUVBL1, ILK, REEP2, RRP1, PORCN, CMSS1, HHLA2, TGIF2, MAP9, CAMK4, LXN, S100A2, DUS3L, DNASE1L3, PEX26, ZNF703, EIF4E3, PYCR1, RAD54L, SIAE, GSN, ETHE1, CASD1, TARBP1, QTGAL, TRAF5, MPP7, YDJC, LIF, PROM2, NEURL1B, TMEM25, EPHA7, TOX, PLCE1, HLA-DOB, PCNX2, SHISAL1, PPM1L, PER1, DENND5B, GUCA2A, EHD2, MTUS1, SCIN, MYZAP, GNB1L, C8G, SLC25A22, STX1A, LAPTM4B, PDE9A, LRRN4CL, MSX1, ALPI, SMKR1, ADAMTS1, ARMC2, TTC22, PNMA1, KIF21B, TUSC3, NPRL3, RHOH, TSPYL5, B3GNT7, DENND2A, RAB6B, DNAAF11, WASL, TRPA1, NEU4, CXCL1, SHMT2, GRINA, BMERB1, JAML, LTF, ADCY2, RRP9, SOCS2, EDN3, GJB4, ITM2A, SDK1, TMEM9, GCNT4, ABCD3, RIMKLA, FBXO41, TRPV4, SPATA6L, C1QTNF2, TRIM36, SPATA12, GNAZ, RNF152, PLS1, CDC6, PRKAA2, FRMD4B, LAGE3, SAMD13, RUNDC3B, CAMK2N1, WNT3, CAPN2, CEBPB, CPXM2, GHR, WWTR1, PLCL2, KLF6, PREX2, ITPR1, SLC15A1, NXT1, ESM1, NPEPL1, CFAP251, FBXL22, SHB, ADAMDEC1, VWA5A, OTUD7A, TMED6, DNMT3B, SEMA6D, PRKN, POU2AF1, GRIN2B, TOX2, CCL19, ARHGEF18, CAD, CD1D, ETFDH, PCMTD2, LILRB5, BMP6, PRELP, KCNQ4, SPRY4, B3GNT5, MXD1, TMEM132A, LYAR, B4GALNT2, C1orf115, PPP1R14A, IFT56, PDE7B, YTHDF1, UGT2B15, NDRG4, CENPI, GLA, METTL1, MIER3, CILP, ARNT2, LRRN2, RIPPLY3, AGT, RASL12, PMP22, PROSER1, RSPO3, LEMD1, TDRP, INTS13, APLN, DUS4L, KIF18B, NCAPG2, NR6A1, FLI1, SECISBP2L, ATOH1, SLC22A4, RUNX1T1, C7, SLC4A11, KCTD1, ZG16, ATP11A, PUS1, CCL21, MICAL2, TRIM29, JAZF1, NSUN5, ADGRL2, SNRPB, MARCHF2, VEGFA, RAB36, XDH, XPO5, DBF4B, IKZF3, HSPD1, BARX2, FOXQ1, ZNF598, PTGDR2, AURKA, ARHGEF37, ASB2, NTMT1, AKR1C2, CFAP157, SULT1B1, DUS1L, ACAA2, FAM89A, ST6GALNAC6, CTSW, ADAM33, KRT6B, DNAH14, PLA2G4A, CALM1, KIAA0513, PTP4A3, RIMS3, HPSE, SEMA3G, GBP3, GOLM1, ZNF671, CLIC2, OTX1, GPR162, IFITM1, CGREF1, ITPKB, URB2, SLC66A2, IMPDH1, TNFSF15, MIPOL1, SPART, TXNRD3, VAT1L, SGCE, B3GALT5, GNA11, WDR27, ANTXR2, LYST, CCNI2, SFMBT2, MEIS2, NLE1, RGMA, FOXN3, ASPG, CMTM7, IL6R, MSH5, CIPC, SLC19A2, CEACAM1, WFDC1, SLC19A1, PARM1, PLEKHN1, KLHL17, CCNP, PHLDB2, TRAF3IP3, TMEM273, RASD2, ACTL10, MEST, SLC2A1, DSEL, NOTCH3, MZB1, LIAT1, CKAP2, ME2, CDON, IL6ST, CCNJL, HSF4, PIERCE2, E2F2, RBM47, NMB, FBL, WNT2, VSNL1, FCN1, ENGASE, DPEP1, MTHFD1L, PID1, WNT2B, ABCB1, RHOJ, EME1, MT1F, GALNT12, BTK, TGDS, AQP7, IQGAP3, P2RY8, C14orf132, USP2, GPR183, TAGAP, UCHL1, CD302, CKS2, TTLL7, CLIP4, SLC39A10, CD14, ANO5, SCN9A, NRIP1, MAF, SRGAP2C, UGDH, PAFAH2, TGFB1I1, AFF1, BCL2L1, GNA13, NSMF, DHCR7, RIPK2, MAN1A1, ACTG2, TOMM34, CADM1, ICA1, ZC3H12C, NACC2, UGT2B17, IL20RA, ZNF239, SP140, RTKN, GUCY1A1, PDRG1, LY86, REEP1, CAPN9, GIMAP6, TCN2, KCP, LMTK3, FLRT2, ADCY9, GFI1, TNFSF12, CLEC5A, CKB, TNS1, CLEC2B, FECH, SHROOM4, OLFML1, ADAMTS12, EVPL, KLHL35, BTC, MSRA, FAS, TCP11L2, FXYD3, MYH11, ARG2, CYP2S1, FCRL5, CCNYL1, ABLIM2, APBA1, GGTA1, SLC35D1, TXNIP, IGFBP6, FKBP1B, H1-2, SPDEF, RHBDF2, LGI4, TTI1, ZDBF2, ZDHHC2, UTP14A, DOCK10, RNF150, SGK1, NAT9, SDHD, DHX34, SLC1A5, ALDH6A1, MT1E, GPR19, PRMT3, CAPN13, FBXL7, PLAC9, PRUNE2, HILPDA, NECTIN4, CHMP4C, AKR1C1, CALB2, FERMT1, RPL28, BMP5, SERTAD4, RGS16, TEK, TIMP1, CEACAM6, LIMK1, C1orf210, GSTM2, CCL5, ARHGAP44, RPIA, INKA2, SLC12A8, TLR1, PALM, POLR1G, PTPRR, MYO5A, FEZ1, PIGZ, TNFRSF12A, CCDC80, PTBP2, TTYH3, SRM, FJX1, HSD17B2, UNC5CL, ACO2, SLC17A5, FAM151A, AUNIP, CLEC3B, CSF1, CRYAB, SLC35A3, FGFBP1, BTNL8, LHFPL7, MOCS3, FAM110B, CHD7, RNF138, IMPA1, LANCL3, MYOCD, PGGHG, SH3TC2, ZNF121, PER3, AHCYL2, THRB, NOP56, SYNC, PHYHD1, C2orf15, EML1, KIT, B3GALT4, CAPN10, LOXL2, CLIC5, RELL1, UHRF1, BYSL, TSHZ3, APC, PTGER4, RETREG1, MSRB3, SMYD5, NOD2, SVEP1, FBLIM1, SGPP1, RASSF3, ADGRG6, SCD, DNAJC2, TESPA1, VPS13D, SMIM10, LPP, HBA2, SPECC1, TOP1MT, DDX55, SMIM31, ITGB7, ARL4D, LGALS9C

Column: Supplementary_Data3.xlsx-Sheet1-Unnamed_2
Caption: were selected were included in all three databases. The detailed information is shown in **Table SIII**  Supporting Data
Genes (1406): GJB4, NACC2, DCN, STEAP4, MXD1, WDR4, PCED1A, TGDS, BMP6, ANK2, TFCP2L1, TWNK, ABLIM3, ZDHHC9, SCARB1, PDLIM2, DDX31, SHMT2, RIMKLB, PTP4A1, SFXN3, PPARGC1B, UST, RTKN, CCND1, KLF8, KIT, TGFBI, RECQL4, PPM1L, SLC49A4, CLIC4, GNA13, TRAF5, STX1A, S100P, DACH1, MIER3, CAMK4, WDFY4, ID2, MGAT4A, KIAA1549, SEC14L2, SMIM14, ZNF304, RGS2, PGGHG, IER5L, ZSWIM6, SOCS6, HSPH1, EPHA7, IPO4, PSAT1, CDH3, WASL, CACNB2, CCDC150, SP6, MSRB3, PID1, FGL2, XPO5, STON1, DUSP14, ACVRL1, KIF5C, TPM2, COL27A1, PRDM8, SLC9A1, ARRDC1, SLC26A2, TEF, SLC35D1, RETREG1, PMAIP1, PRKCB, STYK1, E2F1, DTX2, RNF32, ANTXR2, A1CF, VSIG4, NXT1, CDON, DDX27, TENT5C, SORD, DISP2, PTGER4, LZTS3, ZC3H12C, PLSCR4, SHH, ATL1, CALD1, MBNL1, ASGR1, PLAGL2, SMYD5, RAB3B, SERINC1, NPR1, PCSK5, NIBAN1, GINS1, BCL10, PRUNE2, LEF1, SNAI1, JAG2, TOX, STC2, TP53INP1, QSOX2, C2, ADAM28, NCAM1, PCSK9, RPL28, ADGRL2, KIF13B, RGMA, CHAC1, SPEG, BCL2L2, MPZ, MSX1, GPAT3, PORCN, RNF150, ABCA3, CEMIP, CRACD, MAP1A, C18orf32, SCUBE2, CNRIP1, ADGRG6, LITAF, SALL4, SCP2, KAT2B, TOM1L2, ARHGAP44, ZMIZ2, PDE4D, ARHGEF26, NEO1, AHRR, C2orf15, SEMA6A, JADE3, HPGD, BBC3, MT1H, MTMR9, ANGPT1, EPHA3, CAVIN2, AKAP6, CYP2S1, VAPA, EXOSC2, EFEMP1, FGF13, PAQR5, OXCT1, ANPEP, EMCN, PTK2B, CHP1, DBF4B, XRCC2, PDE5A, SYNGR1, CCNO, C2CD4A, NPTXR, FAXDC2, SMPDL3B, LARGE1, TENT5A, ENDOD1, NPRL3, SCLY, SLC4A4, RAB36, SLC7A5, TAGAP, MYH11, SLC39A10, HSPB7, LIPH, NAAA, RIPOR2, ZNF703, CDC14A, WDR75, CGRRF1, TMEM74B, SLC22A23, CCDC152, SCARA5, ZC3HAV1L, PCDH19, LRRK2, SMPD1, CCNG2, SYNE1, LRRN2, FLVCR2, TPM1, ENTPD5, TESC, SLAMF7, PER3, GCSAM, WDR74, PILRB, HCFC2, CCDC86, PMP22, TLR1, MET, PBX4, MTM1, LEPR, HDAC9, LARGE2, TSSK6, SCIMP, PCDH7, SLC8A1, EIF2S2, S100A11, PNO1, RGS5, RSPO3, CAMK2D, STOM, CDC50B, CA2, ADGRL3, PKP1, CMKLR1, GBP3, PLOD3, NEGR1, JAZF1, IL6ST, ZNF43, ST6GALNAC3, SNTB1, TCF7L1, FAXC, BCAS1, ARNT2, ENPP2, CAMK2N1, HILPDA, MTHFD1L, ZYG11B, CELSR1, MTERF3, GOLGA7B, BMP5, RPS6KA5, NEBL, IL6R, CSF1, TCF7, ENC1, DMPK, ARHGEF37, RRP12, TMEM45B, PLEKHG4, ACAT1, PLXNA1, CXCL8, NR3C1, GPX2, ECI2, OLFM1, GNAQ, NBEAL2, ZFPM2, MDFI, ZNF514, EBPL, FOXP2, TSPAN18, SLMAP, AIRIM, CPEB3, F2RL1, POU5F1B, DCLK2, PCK1, RASSF8, RAD54B, KLHL6, ZNF239, LAMA1, ZNF568, RERG, ARMC10, MAOA, DDR2, CEACAM6, FAM53A, TTLL4, B3GNT5, SAMD10, SLC35A3, UGT1A10, NLE1, RNF11, MAN1A1, SLIT2, RHBDF2, NMB, RUNX1, EPM2A, KIF18B, HMOX1, SLC2A13, FGD4, MAGI3, PRKAR2B, THSD7A, FAM107B, TBC1D1, PRDM6, ARRB1, PTK7, SLC2A4, CHCHD6, RHOJ, OGFR, PDE3A, SLC1A5, IL1A, CGREF1, LRRC1, BTC, MTG2, ITGB3, GRHL1, SGCB, PCDHGB7, TRANK1, FBXO41, ATP8A1, KLF4, PLXNA3, STC1, CPNE1, FNIP2, ATOSA, SH3BGRL, MDFIC, NECTIN3, CSRP1, SVEP1, DTNA, BARX2, FAM171B, BICDL1, TRAK2, DTNB, INTS13, KLHL17, GPM6B, STX16, PLPP1, CBX8, NUP62CL, DNAAF9, LAGE3, MROH6, BNC2, CALM1, SFRP1, DIAPH3, CLDN5, SH3BGR, ZNF697, GALNT6, TCEAL7, LIX1L, UGDH, ITPKB, NFASC, GPR183, IRF4, ARRDC4, CKAP2, METTL26, ANKRD33B, GINM1, STRIP2, NEURL1, SMCHD1, SLC16A7, CNNM4, FBXL7, JAM3, SLC36A1, PPP1R13L, ENTR1, MPPE1, PPP1R12B, FGF18, FGFR2, CAVIN1, FBXL22, PRNP, TUBA1A, SERPINH1, ZMYND19, EML1, AGL, EXOSC5, MIER1, LIMK1, GSKIP, CKMT1B, SIM2, RMDN2, TESMIN, ACHE, TPD52L2, ACTL10, WNT2B, CKB, NOP2, XPNPEP3, SGMS2, DDIT4, MPC1, TUB, SLC25A4, DKC1, EMP1, ATAT1, AEN, GRB7, NANP, SLC29A4, CHL1, P2RY2, ZNF783, LGR4, FAM114A1, ZBTB47, RAB5IF, SETBP1, CLIC5, EPHA4, LIPG, RHEBL1, CCNL2, ZNF354C, ARHGAP24, PPRC1, SLC25A20, TNFSF10, TLCD1, FGF7, PKIB, GPC6, CHD7, SIDT1, ITPR1, SORBS1, NOP16, LSM7, PRDX6, PSPH, ACAA2, POLM, CCR7, RCSD1, CP, TTLL7, NR2C2AP, FLNA, GNAI1, AMPD2, AGT, SRM, CADM1, AMER1, TLCD4, APMAP, CFD, TP53INP2, MBNL3, SYT7, MPP7, ZNG1F, AQP11, FZD4, ANK3, NCAPG2, SORBS2, BCL2L1, PLCD3, E2F2, CDC6, ARFGAP1, DST, FRAS1, IRAG1, MALL, AKR1B10, KAT2A, NECTIN4, ZSCAN18, LRP11, SEMA6D, EPB41L4B, MFN2, CPSF1, MXI1, LIFR, P3H2, SAMD9, NUFIP1, SOX9, CA12, NXPE3, SVIL, PDGFRA, MEIS2, TRIM29, ADAM33, NKRF, BDKRB2, DZIP1, ABCB1, MS4A6A, DDX11, TMEM25, CALB2, TSPAN7, EPHB4, HACD1, IQANK1, MYO1C, ATIC, JPH2, IRAK1, BCAR3, PAFAH2, MCM10, ATP2A3, E2F5, PARD6G, CCNE1, SGK1, TAGLN, PRICKLE2, PCP4, TNFSF12, PSMA7, KCNH8, DIP2C, OTX1, CTHRC1, HHIP, ADAMTS12, PIP5K1B, CBFA2T3, ACADS, OSBPL1A, POP1, NKD1, KLF2, KIF21B, RHOU, PJA2, COL1A1, HECTD2, NTN4, PLA2G4A, PPM1H, ACTG2, PANK3, ARL4D, CLEC2B, TMCC3, SNRPB, NFATC1, SLC17A5, PGCKA1, SCML1, SLC6A6, KCNJ14, DDN, PLCL1, ARHGAP28, CPNE8, F13A1, PTGIS, PABPC1L, BAG2, ANKRD12, MMP11, THEM6, C1orf210, YTHDF1, JCHAIN, ACAN, DUSP2, MARCKS, DNAJB5, APBB1IP, RAP1A, TUSC3, RPP25, MFAP4, SFMBT2, ETFDH, PROM2, EPB41L4A, POLR1D, HPSE, TOMM34, RAE1, SLC41A2, CD48, CBX2, PALLD, GLI3, PPARGC1A, SLCO1B3, HM13, GRAMD1A, VAMP2, DGAT2, GATD1, MAGI2, TGIF2, DOCK6, RHOH, ISX, FAM8A1, PRKAA2, PACC1, KLHL31, SIAE, CELSR3, FAM161B, DHX34, PXMP2, ABHD3, DENND5B, CTSS, EHD2, JPH1, NDRG4, NAP1L5, TIAM1, NGFR, SCG2, LOXL4, AGAP3, RAB6B, CPT2, SLC22A5, KIF1C, ZNF154, RET, VGLL3, MEST, RASSF3, ZBTB7C, EBF1, LPP, HYCC2, SH3TC2, CFB, PTGFR, GOLM1, CEBPB, NRIP1, ORC6, RNF144A, ABCB6, PUS7, AKAP5, TMOD2, VEGFA, ZFYVE28, NIFK, UHRF1, MT1F, FGFR4, ZZEF1, ETS2, TMT1A, PHLPP2, FOXF2, KLHL13, STX12, ANKS6, SLC35H1, CAPN5, RNASEL, PAFAH1B3, SERPINE1, INPP5D, HOMER1, FUT1, LRP8, AXIN2, HOXD13, DHRS11, FAM107A, SALL2, LAPTM4B, MATN2, GREM2, PBLD, SSBP2, MIPOL1, NEU4, EPB41L3, COL11A1, UBE2C, ARHGAP42, CASZ1, TPX2, CACNA2D1, NOTCH3, TTC28, TCP11L2, GPR157, AKAP19, PGM1, GNAL, RBL1, POLD2, SPATA33, MYL6, WDR7, NEDD4L, PPP2R3A, TFR2, PYCR3, SLC46A3, RPS6KL1, COL14A1, PPP2CB, CDIP1, IL11RA, PREX2, NIPAL1, ARHGAP30, EIF4EBP1, ATAD2, TOX2, FAT4, GPD1L, FOXP4, SCN9A, PARM1, GHR, CEACAM1, ADCY9, NAT10, NOB1, MAF, RIMKLA, CD37, TICRR, GRINA, PDGFD, PAICS, RASD2, SERTAD4, KIF20A, MACC1, VPS13D, OXTR, PHLDA1, AURKA, SH2D2A, SLC22A3, GNG2, IKZF1, ADAMTS1, CCDC68, LOXL2, ADAT2, SUCLG2, LHFPL2, FANCB, MPDZ, CPM, IFIT1, RBPMS2, TRIB3, TRIP13, DAAM2, SLC9A2, OGT, USP2, CCNJL, RPUSD1, KITLG, CEP250, FBXO32, POPDC1, RCAN1, FRMD4B, ARID3A, DMD, RNF152, PRX, KANK2, ABCA5, PCSK7, RUNDC3B, GPER1, FGFR1, TNS1, FXYD3, FTSJ1, IMPDH1, GLTP, LDOC1, RPIA, PDE2A, PLPP3, TCF21, SLC5A6, PTBP2, SRCIN1, HHEX, TMTC1, SELENBP1, EDIL3, TRIM36, KATNAL1, GAB1, SACK1H, DHCR7, UGP2, CNN1, PER1, PLCD1, GCNT4, MT2A, ADGRG1, CLU, GAS7, VDR, PTGDR2, ZNF772, POU2AF1, SGPP1, PAPSS2, FNBP1, DNMT3B, MOB3B, MPP2, RNF138, FCMR, TMPRSS2, ACADM, EFNA5, TGFBR3, ITM2C, ATP2B1, FBLIM1, UBE3D, SLC7A11, MT1X, KIAA0513, CAPN2, FGFRL1, TFPI, MRPL17, DNAJB4, MT1E, MEF2C, LRRC61, BMERB1, SIGMAR1, NR5A2, TNFRSF11A, ABCD3, BIRC3, MACIR, EIF4E3, TSHZ1, CSE1L, P2RX4, ANKRD13B, NPEPL1, MMRN1, EPHX4, MT1M, ADAMTSL3, ELOVL6, MPEG1, CLIP4, DSEL, STBD1, MZB1, TARBP1, FBL, TRHDE, PPP1R16B, GABRA2, IQGAP3, LMO3, LANCL3, HAPLN1, PABPC1, HVCN1, ITPRID2, COL10A1, CDKN1A, ABCG2, CDCA7, FERMT2, PALD1, SLC60A1, PI15, MT1G, DDX55, TMEM41A, CAV1, SYNPO, POLR1G, SKA3, ATP11A, TMEM9, CFL2, POU2F2, ABCC1, IMPA1, PTPN21, IL11, REEP1, ZNF280C, CDCA3, UGT2B17, MELK, NSMF, SPART, ADAMTS8, OSBPL3, REEP2, MAN1C1, PCSK6, MAP9, ABI3BP, SLC16A9, PAQR4, FAM124A, BYSL, DOCK10, SYNE3, AHNAK, ONECUT2, NELFCD, FILIP1, SMIM5, DNAJC2, IL10RA, APLN, FOXN3, MCM7, MTUS1, BGN, MYLK, FGF2, SOX4, ENTREP2, ECT2, RTL10, ACACB, SRPX, APBA1, EGLN3, NME1, GIMAP6, SLC7A2, CPXM2, MAPK6, HENMT1, XPOT, FKBP10, AHCYL2, RIOK3, EMP3, KBTBD11, RAB15, ST6GALNAC6, AJUBA, SECISBP2L, WNT9A, SLAMF1, ATP6V1F, CD302, MASP1, ALG3, CKS2, LMOD1, TSPYL5, GRAMD2B, SYTL2, CDA, CBFB, RCN1, DDIAS, TLE4, SOBP, KLF6, CBX4, RPGRIP1L, NPTN, TMEM63A, FECH, MOCS3, PTGS1, RGL1, TMEM200B, KCND3, APC, CCDC88A, APOBEC3C, SEMA4G, DNAH14, SYNM, NR3C2, SPTLC3, VLDLR, GNA11, COLEC12, CMBL, CNNM2, KCTD1, SRI, MRGBP, FOSL1, TROAP, LMTK3, RAB27B, RECK, SAPCD2, ALPI, CDCA4, CD79A, SS18L1, ANO5, SNCG, IRAG2, ASIC1, HSPB8, RNF125, HK2, CAD, AMOTL1, ZEB1, SLC1A1, MEX3A, VSIR, PTGER3, KRABD3, MCOLN2, DUS1L, CHI3L1, EPHX2, SCD, FAM13B, PKMYT1, PBX1, JCAD, REEP3, ARHGEF6, HSP90AB1, RFC3, SLC7A1, NAT9, TMEM97, ATP6V1E2, SLC7A6, SAMD4A, DCLK1, FEZ2, STS, MYL9, CPEB4, DSN1, TGIF1, VSNL1, FAS, PALMD, ACTR3B, PAQR8, VWA5A, IFT56, TRPC1, GALNT1, COL4A4, AIF1L, RCL1, SLC25A22, MAP6, NOP56, C1orf21, IFRD2, PDRG1, GFRA1, SPOCD1, HIGD1A, CHMP4C, CITED2, RNF43, MLXIPL, CLDN1, SLC37A2, PDK4, SHE, COL4A5, AFF1, KCTD9, DIXDC1, L1CAM, SPDEF, TDP2, SLC52A2, ZEB2, POLR1B, HSPD1, FASN, SSTR1, CCNYL1, ARG2, CYYR1, ZSWIM4, GPRASP1, ATP8B1, CBX7, PPP1R3C, NOD2, ZNF182, HMGB3, TNFRSF12A, PRSS22, NEURL1B, FOXF1, P3H1, DBNDD1, PIGZ, MEIS1, HERC3, CASP5, DSCC1, FOXQ1, SLC35G1, HGH1, PKIA, GCNT2, SCARA3, TGFB1I1, ZDBF2, BACE2, STIM1, SLC30A4, SMOX, RHPN1, GNAO1, TMPRSS3, PRKACB, ETV4, SYNJ2BP, SPPL2A, STK17B, MYBL2, EME1, VPS4B, ETHE1, CD69, PMEPA1, CDC25B, AHNAK2, TMTC4, MITF, PERP, CRYBG3, CXCL12, SYNPO2, ADGRV1, FAM89A, THRB, MAP1B, GYPC, ARMCX1, KCTD12, APPL2, PRKG1, CDK4, HELZ2, SLC19A2, SOCS2, SLCO2A1, FLVCR1, KRT80, C3orf70, ZBTB7B, CIBAR1, DMXL1, NUDCD1, CPED1, LRRN4CL, IRAK2, PPAT, AHCY, KLHDC8B, SMARCA1, ENGASE, TSPAN1, ADGRD1, AKT3, CPEB2, WDR77, BIN2, PLAU, SPNS3, AUNIP, TBC1D9, PLEKHO1, SLC25A23, TKT, SLC35A1, FHL1, HSPA2, CEP85L, ARMC2, MAOB, SPTBN2, ZNF692, ADCY3, FOXO1, MIDEAS, MFAP5, OTUB2, AKAP12, GPT2, RASSF2, LYST, TFAP4, ROR2, PLAAT4, PAG1, FKBP5, PDE1C, MYO5A, HSD17B11, ZNF671, TXNIP, ACVR1C, NR6A1, B3GNT7, ADAMTS6, STARD9, ROR1, FXYD5, PLCG1, NRG1, HSD17B6, ZNF696, FJX1, DSC2, CES2, KLF9, RIPK2, TCFL5, DAPK1, CASD1, TMEM47, PEX26, ATP2B4, VCL, PITPNM3, LXN, LIF, HLF, GAS1, ASAP3, E2F7, PHLDB2, CAND2, ARHGEF18, NTN1, MCM2, IFITM3, PYGO1, GNPDA1, PC, APBB1, LAS1L, NEXN, NOL6, FEZ1, FKBP1B, PDE7B, CD44, SYT11, ASPHD1, BMP2, COMT, BHLHE41, FERMT1, TTYH3, HSPA1B, NBEAL1, PDE1A, TBC1D16, RUNX1T1, MTMR10, PEG10, TSEN2, FEM1C, EDNRB, GPX3, WWTR1, NCOA4, BRCA2, SLC19A1, GRHL3, ANKRD44, TSHZ3, ZNF518B, ALDH6A1, SASH3, MYOCD, TP53RK, ZNF233, C1orf115, PDCD4, IQGAP2, EXO1, SLC17A4, CBX6, DPYD, S1PR1, INHBA, CMTM7, CASP7, WSCD1, RAB27A, PBX3, CFAP263, RNFT2, CDKN2B, SLC66A2, ARHGAP39, RGS16, TCN2, PLS1, NBEA, RBM47, ANLN, SPRY4, DUS4L, CHAF1B, CYBRD1, PGM5, FLI1, IMMP2L, SLC12A8, PCMTD2, CAP2, GFI1, PSD3, CIPC, PABPC3, DHDDS, ZNF74, C2orf72, RIMS3, SLC12A2, SIPA1L2, BCL2, FLRT2, LIMA1, MFSD12, RHOF, SPECC1, HMGA1, SNX24, BMAL2, CXCL3, EVA1A
